Source: Rummagene, which extracts columns of genes from supplementary tables. Genes are given as human symbols even where the study used another organism, and not in the table's order.

Genes (6): FMO5, DSP, CYP7A1, MX1, KRT18, IFIT2
Column: pone.0063259.s004.doc-0-Gene
Caption: DSP, MX1 and IFIT2 genes to validate their segregation and association in our population (**Table S3**)  Selected SNP detected by RNA-seq that were validated using RFLP. (DOC)  Click here for additional data file

Genes (32): ADAMTS4, HBD, DSP, AMY2B, AMHR2, SYT10, ARL4C, KRT4, CYP4B1, EDN1, HAL, CD244, MX1, AMN, HBM, HAAO, FRK, CHRNA3, HBA2, ARG2, S100A2, MSMO1, CYP4A11, HBB, OR3A1, DKK2, MPP7, MX2, CYTL1, IFIT2, CD5, KRT82
Column: pone.0063259.pdf-2-Unnamed_0; pone.0063259.s002.doc-0-Gene
Caption: and fold change ≥1.5 from first analysis and p adjusted <0.05 in GLM analysis (**Table S1**)  GLM analysis results for testis and liver DEGs. (DOC)  Click here for additional data file

Genes (19): CDKN1A, NNMT, FMO5, KRT8, SMPDL3A, BTG3, IP6K1, KRT78, TSKU, MBL2, H4C12, KRT18, CYP7A1, LEAP2, BCAM, SDS, HAL, HSD17B2, AMPD3
Column: pone.0063259.pdf-3-Gene; pone.0063259.s002.doc-1-Gene
Caption: and fold change ≥1.5 from first analysis and p adjusted <0.05 in GLM analysis (**Table S1**)  GLM analysis results for testis and liver DEGs. (DOC)  Click here for additional data file

Genes (6): CD244, ARG2, IFIT2, DSP, MX1, HBA2
Column: pone.0063259.pdf-6-Gene; pone.0063259.s003.doc-0-Gene_name
Caption: for individual samples for identified polymorphisms in testis and liver tissues are given in **Table S2**  Sample read counts for polymorphisms on testis and liver DEGs. (DOC)  Click here for additional data file

Genes (10): HAL, KRT8, SDS, H4C12, MBL2, CDKN1A, TSKU, CYP7A1, KRT18, NNMT
Column: pone.0063259.pdf-7-Gene

Genes (14): CYP7A1, IP6K1, GAPDH, FMO5, MX1, MSMO1, PPIA, IFIT2, KRT18, BTG3, ARG2, DSP, HSD17B2, EDN1
Column: pone.0063259.pdf-9-Gene

Genes (11): H4C12, TSKU, HAL, FMO5, KRT8, CDKN1A, SDS, KRT18, NNMT, CYP7A1, MBL2
Column: pone.0063259.s003.doc-1-Gene_name

Paper: PMC3655983
